Paper: PMC8283502
Gene lists read by software from the paper's tables and supplementary files (Rummagene). Names were converted to human gene symbols, whatever the organism studied; row order is not kept.

Column: turkjmedsci-51-1553.nxml--Unnamed_0
Caption: TRPC1, GRP78, ATF6, IRE1, and PERK IHC scorings (p < 0.000), Mann–Whitney U test was performedTRPC1GRP78ATF6IRE1PERK
Genes (5): ATF6 EIF2AK3 ERN1 HSPA5 TRPC1
